Gene lists read by software from the paper's tables and supplementary files (Rummagene). Names were converted to human gene symbols, whatever the organism studied; row order is not kept.

Genes (28): CTCFL, IRF1, SMC3, TBP, GATA1, SIRT6, GATA2, ETS1, EGR1, YY1, CCNT2, NFYA, CEBPB, HMGN3, SP1, MAX, USF1, NFYB, HEY1, TAL1, STAT1, RAD21, USF2, ZBTB33, SIX5, E2F6, CTCF, FOSL1
Column: pcbi.1004132.s008.txt--distTF
Caption: TF regulation is assumed to occur at the proximal promoter (Materials and Methods, and S2–**4**)  The logic-gate-consistent human regulatory triplets of (distTF, TF, target): Column 1, distTF; Column 2, TF; Column 3, common target; Column 4, matched logic gate; Column 5, triplet’s consistency score to matched logic gate.(TXT)  Click here for additional data file

Genes (45): EGR1, NFE2, SMARCA4, GATA2, MAX, FOS, ETS1, THAP1, NFYB, BCLAF1, ZBTB7A, HMGN3, HDAC2, GTF2B, SP1, FOSL1, SRF, XRCC4, ELF1, USF2, USF1, CEBPB, E2F6, JUN, NRF1, GABPA, CCNT2, BCL3, SP2, RAD21, SIX5, STAT1, STAT2, TAL1, YY1, SMARCB1, CHD2, SPI1, MYC, SIN3A, CTCFL, CTCF, IRF1, NFYA, REST
Column: pcbi.1004132.s008.txt--TF

Genes (66): NEK2, CEP170, BNIP3L, PDE4C, RPL13A, ARMC6, EZH2, UBE2L3, RUNX1, ANK1, RPL36, RSRP1, CSF1, IPO11, CD79A, HYCC1, ACP2, CITED2, DCAF11, ORMDL3, LYL1, STMN1, RAD51C, PPP6C, AGFG2, RPS12, KCNH2, ARHGEF1, RPS6KB1, NUDT1, KPNB1, UBAC1, ETV4, COPS4, KDM7A, TUBB1, RC3H2, ATP13A1, RBM4, CXXC1, PRMT1, DHX58, TPM1, TCEA1, CORO1C, PRPSAP1, RTF2, MCM7, NR1H3, ZNF789, TUBD1, ILF3, NFE2, TRIM37, PCM1, CTSS, TAL1, VIM, NFKBIL1, SGPL1, PTP4A2, NAPSA, SDE2, CPPED1, FGD2, RTN4
Column: pcbi.1004132.s008.txt--target

Genes (27): HEY1, SP1, CTCF, MAX, STAT1, REST, YY1, E2F4, SPI1, MAFK, SRF, IRF1, GATA2, FOSL1, NFE2, MYC, ATF3, EGR1, GABPA, ELF1, SP2, NFYB, CEBPB, ETS1, NR2C2, GTF2B, NRF1
Column: pcbi.1004132.s010.txt--TF1
Caption: cooperating with bound TFs to regulate their targets in a logical way (S5 and **S6**)  The cooperative logic-gate-consistent human regulatory triplets with indirect binding TFs: Column 1, TF1; Column 2, TF2; Column 3, common target; Column 4, number of TF1 binding motif found at target’s promoter (i.e., 5000 bps upstream of target transcription start site); Column 5, number of TF2 binding motif found at target’s promoter.(TXT)  Click here for additional data file

Genes (30): MAFK, MAX, FOS, SPI1, NRF1, NFE2, EGR1, USF2, SRF, STAT1, TBP, REST, USF1, GTF2B, GABPA, NFYB, FOSL1, TAL1, HEY1, MYC, SP2, TAF1, YY1, GATA2, ELF1, ZBTB7A, IRF1, ETS1, NR2C2, SP1
Column: pcbi.1004132.s010.txt--TF2

Genes (100): SP1, BCR, PPP1R15A, C19orf53, PGD, H3-3B, SUPV3L1, UBE2L3, H2AC17, DDAH2, YTHDF2, FIBCD1, SGO1, CASKIN2, PTRH1, KLHL22, MTHFR, TOR1A, YDJC, HSPA9, RBM17, LRRC8A, EGR1, S100PBP, HIRA, VARS1, YPEL1, RBM15, RNPS1, H2BC21, CCDC116, WDR74, AGFG2, RPS2, ESS2, SDF2L1, H2AX, BHLHE40, DDX5, CR1L, CIRBP, RAD23A, SLC25A1, MAP1LC3B, RPL10A, KAT5, RPL18, LZTR1, ARVCF, THAP7, EPB41, NBPF1, MRPL24, ANK1, TOR1B, PSMD9, SF3B6, RPSA, NOM1, ADPRS, DNAJB9, SNAP29, CLCN6, MAPK1, AIF1L, NUP214, PI4KA, NFKBIL1, H2BC11, MYLIP, MRPL40, PSMB3, RPL37, PTTG1IP, PPM1F, IGLL5, LRRC59, ZNF789, C4orf33, PHF19, ZNF425, UQCRH, RCC1, RPL14, SIRAL1, PPIL2, TSEN54, DGCR6L, FAM32A, HNRNPF, FTL, NOL7, RPL23A, TLCD1, RANBP1, ATP6V0D1, RPS8, TRAPPC2L, NSUN4, RPL22
Column: pcbi.1004132.s010.txt--target

Genes (68): BRF1, CEBPB, JUN, ATF3, CTCF, SP1, EGR1, TBP, CTCFL, GTF2B, MAFK, MAX, ZBTB7A, TAL1, MYC, HDAC2, THAP1, NR2C2, CHD2, USF1, RAD21, SIRT6, TRIM28, EP300, CCNT2, YY1, ELF1, E2F6, TAF1, SMARCA4, POLR3A, FOS, FOSL1, JUND, SPI1, GTF2F1, TAF7, SMC3, SIX5, GABPA, STAT2, NRF1, STAT1, SMARCB1, GATA1, ZNF263, SIN3A, USF2, BDP1, HMGN3, NFE2, SP2, IRF1, SRF, ETS1, NFYB, BCL3, E2F4, XRCC4, SETDB1, HEY1, BCLAF1, BRF2, ZBTB33, GATA2, NFYA, MXI1, REST
Column: pcbi.1004132.s006.txt--TF1
Caption: TF regulation is assumed to occur at the proximal promoter (Materials and Methods, and **S2**)  The logic-gate-consistent human regulatory triplets of (TF1, TF2, target): Column 1, TF1; Column 2, TF2; Column 3, common target; Column 4, matched logic gate; Column 5, triplet’s consistency score to matched logic gate.(TXT)  Click here for additional data file

Genes (68): IRF1, NFYA, USF2, USF1, ZNF274, BDP1, NFYB, SMC3, STAT1, ZBTB33, MYC, EGR1, CHD2, ZBTB7A, JUN, MAX, REST, MAFK, RAD21, HMGN3, BCL3, NR2C2, GATA2, XRCC4, NFE2, E2F4, SP1, SRF, TBP, GTF2F1, BRF1, SIN3A, TAF7, TRIM28, ELF1, FOS, HEY1, E2F6, SMARCB1, SETDB1, NRF1, CTCF, ETS1, SMARCA4, HDAC2, POLR3A, FOSL1, THAP1, EP300, TAF1, SIX5, BRF2, GTF2B, YY1, MXI1, JUND, STAT2, CTCFL, SIRT6, CEBPB, CCNT2, SP2, SPI1, BCLAF1, ZNF263, GABPA, GATA1, TAL1
Column: pcbi.1004132.s006.txt--TF2

Genes (962): SETD5, LSM3, ACHE, RHOT2, E2F2, PDE4A, NUDT13, CREB3L2, CIRBP, RPS3A, LACTB2, ATL3, BTG1, USE1, WDR25, ZCCHC4, PCNT, SNX18, TSC2, RPL13A, H2AX, SERPIND1, CDCA3, LTA4H, ADARB1, ANG, ZBTB17, ALG8, HSBP1, KNL1, TPCN1, IARS1, NFYA, RPL5, NEU1, SLC38A10, NAT10, RAD51D, MTMR4, FRG1, DDX5, DCTN6, SPRYD4, H1-4, DNAJB4, RPS6, BHLHE40, PRDX1, RNF166, CFAP418, ATMIN, COMMD9, SMIM14, RMND1, NOM1, IER2, DUS3L, PINK1, AKR1A1, OAZ1, CD63, ZNF502, MLH1, SH3GL1, ZNF614, FAM78A, RPL12, ARHGAP1, PAXBP1, C6orf89, STXBP4, NUP214, WWP2, CLCN3, SLC3A2, ST6GAL1, CASKIN2, NCAPG, NKIRAS2, TTBK2, TATDN2, LARS1, PPP4R3B, GUCA1B, DNAJC11, MDN1, RPL41, CREB3L3, TMEM222, COQ4, DTL, TRIB1, PLXDC1, RAB11B, MTOR, ZNF436, DCAF15, TRIM59, GIN1, BAGE, DIP2B, CAMTA1, RAB4B, CDK12, AATF, LTAP1, NBPF1, RPS27, POLR1C, ATP5MC2, ST3GAL2, FAM32A, PSMB9, STX10, ZC3H10, P4HB, KCTD9, THAP7, VPS25, PLD6, RBM15, MAN1B1, ACTG1, FOXO3, TIA1, HNRNPA2B1, TNRC6B, AP5Z1, GATAD2A, POLG, BTG2, CEP290, SIRT2, TGM2, PRR14, EMP3, POLR3D, SF1, NUDCD1, CWC25, THNSL1, TRAF4, MAT2A, U2AF2, EMC3, KLHDC10, WDR4, RAB11A, CCT5, MAP3K4, PRKACA, ESS2, FUS, GNB1L, ZSCAN25, ATF4, ANGEL2, N4BP2, DNLZ, ILF2, ING1, ARTN, PDZK1IP1, SLC30A6, NDUFA7, ATP5MF, CPEB4, APEX1, RNF5, WDR81, DIAPH1, CPSF7, MYO19, RPS12, SZRD1, HCFC1R1, TMEM59, UBE2H, SNRPB2, H2BC13, SP1, ZC3H11A, GOT1, TTC33, BSG, TAF4B, TAP2, ZMYND8, INSIG1, NSUN4, UGP2, ANK1, KDM3B, SCFD2, APC, CNST, SMARCC2, TASOR2, GALNT5, HDGF, GPC5, SF3B6, PGD, TOR1AIP2, NABP2, IFRD1, TSEN54, RPL22, COTL1, NTAN1, RCAN1, PIP5K1C, SLC16A1, RHCE, RTF2, DDX1, HNRNPA1, RPS28, SNRNP27, B3GALT4, UBE2L3, MAF1, POLR2A, TCERG1, ITGA2B, CIAPIN1, EIF2S2, NCBP2, PDE4DIP, RPL7L1, RPL18, IER5, PLEKHJ1, MTHFR, FAM222B, RPL15, RBM17, GALK2, TOMM40, GATC, ENO1, UBC, ICMT, TUBB4B, RANBP10, PCF11, SIN3A, C21orf58, CALM2, H4C5, TXNDC2, TNFAIP3, PPP1R10, TXNRD2, NCDN, RPS20, EIF2B4, ZBTB40, EIF2A, MEPCE, HNRNPF, AP4B1, SHC1, PNRC2, DYNC2I1, LIAS, H2BC11, ESYT2, URB1, STK40, LASP1, HDGFL2, SRP9, SGO1, RINT1, RBM39, EEF2, CNOT1, MRPS18B, MRPL40, SSR1, USP14, NDC1, MTCH1, MAP1LC3B, SMIM12, HIRA, ATP5MC1, RXRB, MAP2K2, CHAF1A, TMEM131, ZNF526, CEBPE, TMEM43, RRP1B, TPR, GORASP2, SDF4, C12orf57, YPEL1, NFE2, SF3B5, WDR73, DHX40, BLOC1S5, HNRNPC, RPS19, CDC5L, ATP6V0B, MRTO4, NAA38, EPB42, ZNF789, SNRPE, TMEM53, LAMP1, DRC3, PPP1R12B, PPM1F, RPS11, ORMDL2, STRIP1, PIGC, DCLRE1C, PPP1R11, CRKL, WBP2, IGLL5, DNAJB6, UBE2Q1, KMT2E, SLC16A3, ABCA3, GID8, MAML2, NKTR, GLO1, RAB36, FAM174C, PRMT5, SSR3, RPL13, FAM117A, KLF10, DGCR6L, ZNF718, ZNF143, DHX8, EIF4A2, RPL7A, SPC25, MKNK2, HEMK2, FIBCD1, NR1D2, STK4, MED15, NOL7, TBC1D22B, TENT5C, RHAG, PDIA4, RPS18, ATPSCKMT, ANP32B, GRK6, ANKFY1, POLR3E, SNAP29, CIZ1, HSPA9, MSMO1, POP7, UCKL1, KAT6B, RPS9, SLC60A2, HSPA4, NUP35, HERC1, ORMDL3, MGA, USP37, MACC1, XPC, HSPA6, ZNF398, IPPK, TMEM107, CLCN7, ZDHHC8, KCNH1, ZSCAN31, HBS1L, RNF167, TATDN3, DDOST, TRUB2, NIPAL3, RPUSD4, SLC25A51, DNAJC9, PSMD9, EIF4G2, ZNF292, LYL1, SH3BGRL3, EBNA1BP2, MSH2, PAGR1, RECQL, R3HCC1, H3-3B, MARCHF8, RANBP1, RPS8, GTPBP3, GLB1, ZYX, ERGIC2, EEF1A1, ZBTB4, LRSAM1, JUND, DDA1, AURKAIP1, ARMH1, PIP4P1, SETD6, TRAPPC3, TRAPPC2L, RPL36, FANCD2, MRPL20, CENPA, GTPBP2, SACM1L, ABCF1, EIF1, JUNB, DOCK4, FBXW5, AIP, DHRS13, RSAD1, RPL23A, H2AC15, RFC1, HGS, PRMT1, INKA2, HNRNPH1, EIF2AK3, FEM1A, TRMT2A, CDK4, NOL10, MPZL1, VARS1, ANXA2R, HELQ, KATNB1, MATR3, BLVRB, AARS1, DHDDS, YOD1, ZNF785, DCAF7, TOR1A, CATSPERG, VPS29, SNAPC5, VPS52, TSPOAP1, AIMP2, SERTAD1, PIM1, SLC35B2, PTTG1IP, ANP32E, RC3H2, PRKAB1, HNRNPH3, H2BC12, DPP9, GPR3, HEMGN, H4C8, HEXA, G3BP1, DNAAF3, NUMB, TRIM41, MED16, PDCD6IP, YDJC, KCNH2, THAP5, PI4KA, ARPC4, SSU72, HNRNPUL1, DAGLB, E2F3, ATP5F1B, NME1, ATP6V0D1, UNK, DPAGT1, TRAPPC6A, MICOS10, H2BC17, H2AC6, MAPK1, ASIC4, RNPS1, BRIX1, NOL9, H2AC25, EIF4A1, FAM3C, POLE4, ZBTB3, CSDE1, CXXC1, CCDC137, TIMM13, HERPUD1, PILRB, DNAAF5, TEPSIN, UQCRH, ZNF425, CHD1L, RBM34, FAM168B, ABCB10, RBM4, RCC1, RBSN, POLDIP3, GLYR1, FBXO5, FAM133B, STX5, RLF, TRMO, ANKRD16, ATP5F1D, ARHGDIA, CCT8, CMC2, ARVCF, HSPA1L, KDM4B, DDX18, ZWINT, PHF19, ZNF280B, MRPL24, MRPL28, NPHP4, ZNF300, STT3A, NCAPG2, DVL2, DRAP1, CYCS, MIDEAS, GART, FANCF, TLCD1, FASTK, PNPLA6, ALG3, NSUN5, UFD1, PROSER3, AMD1, DNAJC14, RACK1, MKLN1, ARF3, KIF2A, IMP4, DEF6, ANP32A, ODAD1, UTP11, AGBL5, SKA2, TRMT1, HNRNPDL, DARS2, USP21, MICU1, FBXO28, TOR1B, LRCH4, ANAPC5, RTN4R, GTF2H4, SNX16, CEBPB, PRCC, FTL, MOB1B, MAD1L1, ENSA, MMACHC, BRAP, TUBB, CCNL2, USP48, SPATA46, HSP90AB1, ERCC1, ERP29, PCIF1, ABL1, AK2, DENR, KIAA1143, MRPS15, BCR, HMGCS1, WARS1, CAGE1, CCDC90B, ARRDC3, CLIC1, TTC16, ANKHD1, SNX5, RPSA, SIRAL1, RPL37, CEP95, EIF2B1, EMC1, RAB40C, DIDO1, USP36, CCDC136, H2AC17, PTBP1, H3C12, GET4, CARS1, MCCC1, ZNF263, SON, YTHDF2, ZNF689, AHDC1, ATF6B, ECE2, RRP1, EGR1, SSBP1, NIP7, RPS29, CHCHD5, SF3A3, CDC20, AGFG2, AIDA, PRPF40A, TCF19, TYK2, MCM7, ECSIT, VRK3, SLC39A13, CLCN6, RPL10A, SDF2L1, MRPL55, LYPLA2, ZNF280D, HNRNPL, ZBTB45, SGTA, CR1L, TXNIP, HK1, DSTYK, SMG5, OSBP, TSPYL6, DNAJB9, DCPH1, H2BC15, SDE2, FDFT1, CNEP1R1, TSLIG1, TFRC, NFATC2IP, ALKBH7, C19orf53, MRPL36, MLLT1, C1orf35, SLC4A1, ROMO1, PPARD, SNRPA, TUBA1C, SLC29A2, COMT, OXLD1, AP2S1, CLTC, SLC25A1, UBE2D3, PLD3, FNBP4, TFB2M, PMF1, SEC22B, CFL1, DCUN1D4, PPAN, PPIL2, S100PBP, SLC6A9, HLTF, METTL26, RPLP1, TMEM94, KAT5, ZFPL1, B3GALT6, GINS4, CCDC174, REPIN1, POLA2, ARPC3, MAP2K7, WDR45, NFKBIL1, ILF3, PSMB3, RPL3, BLOC1S3, RPA2, RSRP1, ZBTB37, MAP1LC3B2, TAP1, LRRC41, RPL10, KLHL18, ZNF184, MED23, AGPAT1, TOR1AIP1, PDCD6, H2BC5, NFKBIB, MRPL54, RTN4, MCL1, LAMTOR4, BANP, NTHL1, CTU2, LRRC59, PREPL, CBX5, PXMP4, ISOC2, PRPSAP1, ZBED11, LAMC3, CNPY3, H1-3, AIF1L, SPRTN, SHKBP1, RHEB, NEK8, ARRDC4, ZBTB7B, KLF1, AKT1S1, PSMD5, EARS2, KLHL22, COQ9, DCAF17, EIF1B, DNAJC7, CENPL, SFPQ, AIRIM, KIF9, APBA3, SDHAF2, RTL10, PNPO, CALU, MDM4, EHD2, SPSB3, C4orf33, PIK3R3, TRIM7, ZNF473, PPOX, ZNFX1, WDR74, PHF13, GEMIN7, YIF1A, PTP4A2, HBP1, UBAC1, MDC1, DYNLL1, ZNF669, MAD2L1BP, SAE1, PHTF2, SOCS1, RAD50, DGCR8, CYB5R4, RIF1, RPLP0, NLE1, INTS7, CEP152, VEGFA, SLC25A42, ZSCAN12, TBC1D15, YBX1, PCCB, STMN1, METTL1, TUBD1, AKR7A2, ARAF, ACOT8, LRRC8A, AKAP8L, ACTB, GCC1, ISYNA1, DFFA, RPL31, GOLT1B, CHCHD4, FLVCR1, CCDC59, RPL32, PYCR2, COX11, SCYL3, RHOBTB3, C10orf88, GPR108, ANAPC2, DDAH2, SUPT5H, EIF3B, FAM216A, ZNF79, NARF, CACYBP, CASS4, FBXL18, RPS5, NMT1, HSPA5, HMGA1, SP2, TOP3B, PPP1R15A, CDC45, SACK1A, CUTA, SLC7A8, CEP89, TUBB2A, NUP62, TFR2, SLBP, PTRH1, UBAP2L, MYLIP, UVRAG, RPL11, SPPL3, RPL14, TTI2, GET3, CCDC85B, TUBGCP5, RSPH14, HMGN2, RPS2, AHCYL1, AMDHD2, HEXIM1, NPM1, FAF1, CSTF2T, FAM20B, POLG2, UBA52, FBXW2, ADPRS, PUS1, EPB41, NFE2L2, SACK1D, TMEM208, YARS1, PER3, FSCN1, H1-2, NPL, RAD23A, IFRD2, TBX1, ARID4A, PPAT, KIAA0319L, ALDOA, TMEM160, HDC, AHCYL2, CCDC116, LZTR1, FBXO31, AP2A1, CCHCR1, METTL5, H2BC21, PRAME, RRM2, RPS25, RFX1, DDIT4, SUPV3L1, NCOA4, SBNO2, TAF6, GUK1, MACO1, ARID1A, RAB3GAP2, XPOT, ZNF74, CCDC86, PPIA, EPM2AIP1
Column: pcbi.1004132.s006.txt--target

Genes (59): CTCF, TAL1, BRF2, NFE2, SPI1, STAT2, GATA2, EP300, XRCC4, SRF, USF2, THAP1, NFYB, BDP1, GABPA, BCLAF1, USF1, FOSL1, MAX, ZBTB7A, ELF1, NFYA, CCNT2, MAFK, RAD21, SIN3A, HDAC2, ETS1, HMGN3, TAF7, NRF1, FOS, SIRT6, ATF3, POLR3A, E2F6, JUN, YY1, SP2, GTF2B, EGR1, CTCFL, SMARCA4, SIX5, SP1, MXI1, CEBPB, BRF1, JUND, BCL3, REST, IRF1, GTF2F1, CHD2, STAT1, SMARCB1, SMC3, MYC, ZBTB33
Column: pcbi.1004132.s007.txt--TF
Caption: The logic-gate-consistent human regulatory triplets of (miRNA, TF, target): Column 1, miRNA; Column 2, TF; Column 3, common target; Column 4, matched logic gate; Column 5, triplet’s consistency score to matched logic gate.(TXT)  Click here for additional data file

Genes (1667): VDAC3, GTPBP4, SETD5, GADD45B, LEPR, RNF19A, ATP5MC2, BZW2, NDUFS2, RFX1, REX1BD, SLC25A38, HNRNPL, CCT3, EXOSC5, BAZ2A, SNX16, NCBP2, EIF2B1, RNH1, CSTF1, HSPA8, TXNIP, MBOAT7, BTK, COPB2, SLC25A44, DLD, RSAD2, FANCA, CLCN6, HEMGN, SGPL1, EGR3, STAM2, FAF1, GLYR1, WDR73, ATE1, NBR1, IARS1, ATP6V1E1, LAP3, RAB29, PIGX, FIBP, TMCO1, KLF6, AIF1L, PARP10, EEF2K, NKIRAS2, PPM1F, TLCD4, CAB39, CDIPT, PSCA, CRK, ZRANB3, EMD, DNAJC11, TOMM20, IER5, NFE2L2, ADARB1, C1orf174, UQCRH, ZNF746, PTPA, TTC16, IGSF8, SARS2, WNK4, BCL2L13, ARHGAP1, RAD1, RTN2, LARS1, TBC1D14, RC3H2, THAP2, SFXN3, TLN1, HAPSTR1, CAMTA1, MEX3D, PRKACA, FAM32A, FAM135A, HNRNPA1, ZNF280D, SLC25A25, SND1, FBXO4, CDK12, HEXA, EID2, CTR9, SH3GL1, SPNS1, EIF5A, BANF1, CHMP1B, TUBB2A, MIIP, NMNAT1, NAPA, DHX40, SLC7A8, GTF2B, KLHL22, IRF1, ZNF239, ZNF582, ARPC4, SRP9, USP3, DNAAF5, CNN1, TRUB2, SEC24C, SMARCD2, ZDHHC5, DYNLL1, SKA2, RAB4B, ARHGDIA, VPS18, MED22, DHX37, UIMC1, RBM15, SRXN1, MXD1, KDM3A, ACTR1B, SIK2, REV1, PLD3, TMEM143, NECAP2, TAF12, SUB1, RHAG, HIGD1A, MRPL24, N4BP2, YBX1, TMEM170A, COQ8B, ESYT2, TCF7, PMPCA, USF1, MTCH1, NCOA5, ZBTB45, DCTN4, MRPL54, TOR1AIP2, AGRN, MMACHC, DNAJC14, VPS72, RNF139, PIGV, ZBTB24, DYNLT2, C10orf88, ZNF548, TBPL1, ACHE, KBTBD2, KCTD10, XPOT, C4orf33, PRMT5, JUND, TTBK2, ATP6V0B, AMPD2, AARS2, WDR81, CMPK2, ING1, TTF2, VPS11, SEC31A, PRDX1, DCPH1, ERF, CENPL, G6PC3, GLO1, ANAPC2, YIPF1, HSPA4, STMN1, ARPC3, ANKRD12, NCDN, ATG4D, ID3, MAP7D1, ARNT, CD53, ZNF280B, CDK4, DNAJB6, CD164, BTG1, ZNF692, BAZ1B, TUBD1, AIRIM, UNG, ZNF425, FAM117A, HEATR3, MAP2K7, ZSWIM1, FAHD1, CRTC2, RANBP1, SLC16A1, BCLAF1, S100PBP, CALR, INSIG1, WDR77, AK2, NUP214, SDF4, PYCR2, STT3A, EIF2AK3, SOCS1, CSF1, WIPF2, NUCKS1, MLX, ANKRD13A, NIPAL3, MMP19, ARSK, UBC, RREB1, UBE2Q1, ESCO1, MDC1, GAPVD1, ELOF1, DUSP12, DARS2, RPL14, ASB6, RAB11A, AFF4, TAP1, RBM28, CUX1, EIF4A2, MYO9B, CSDE1, TNRC6B, PPP1R14B, MLLT10, PACSIN2, ADK, H2BC5, DHX8, ZC3H11A, PSMA1, ZBTB12, GGCT, TAL1, HERPUD1, RPS6, ACBD5, PSMG1, CC2D1B, AKR7A2, IPO11, RSL1D1, GNPTG, MRM2, TRIM11, LIG3, KIAA0513, CYB5D1, SMG1, ZMYM2, EIF4E, MDH2, ATG3, CRELD2, RAD23A, TRAPPC2L, GYS1, TPM3, SOD1, COPE, CAD, MAT2A, XTBD1, ARAF, SCRT1, VEGFA, STX12, NFE2L1, NPM1, WEE1, SGTA, PDZK1IP1, ENY2, DCLRE1B, CDC7, GSK3A, CCT5, ANKRD11, MLF1, PCBP2, ERCC1, SHC1, CORO1C, TM9SF1, TAOK3, HIRA, STX5, GALNT5, EEF2, HMGB2, EIF4ENIF1, ARMH1, ARVCF, ZC3H10, GCC1, CDKL3, MBLAC2, CD68, MTHFR, WDR25, ZC3H8, DDX51, SLC25A42, MACC1, PRKAA1, NOM1, ZMYND8, TBC1D15, PLEKHA4, CFL1, UBE2Z, YOD1, TOMM40L, IGF2R, USP21, RWDD3, HNRNPR, DTL, GRK6, UFD1, ZNFX1, RHOT1, UROD, RECQL, RUNX1, ZNF615, NRARP, PSME3, R3HDM1, DIAPH1, RPS6KB1, ACTG1, LASP1, TCP11L1, PPM1B, KEAP1, PICALM, RAB3GAP2, MYPOP, SNAP29, CENPA, NUDT13, RPRD2, ARID4B, DPH3, BLOC1S3, RCSD1, CYCS, POU2F1, NIP7, PHF20, THRAP3, ROGDI, NFIC, ZNF22, POLR1C, CHD1L, NPHP4, GIN1, RRP1B, RPS25, MAPK8IP1, PRPF38A, USP30, COPS9, MAPK14, RAD21, MCRIP2, ZBTB5, RBM27, EIF4H, NOL9, MRPL39, DNAJB1, PSMA5, KIF1B, ATMIN, VAMP5, SLC45A3, TMEM161A, PPP1R15B, SYP, NOL11, SH3BGRL3, CFDP1, KIAA0319L, CCNB1, FAM53C, SNAPC5, PGP, H2AZ2, PDE3B, GHDC, SYNJ1, HSP90AA1, MIDN, TMEM69, FGD6, LBR, SLC39A3, ANAPC10, KRT10, RPS6KA1, HSP90B1, CEBPE, CLTC, STMN3, CBX5, PRR3, KLHL27, EIF5A2, ANKRD16, TCEA1, NPTN, AURKAIP1, RANBP10, SKA3, RPRD1B, P4HB, ZNF184, TTC33, SP1, TSPOAP1, ANP32B, HERC1, ARRDC2, ELOVL1, DOP1A, MAST1, H2AX, LDLR, SAFB2, LTAP1, TBX1, CEBPB, ST3GAL2, TAP2, RPL15, TMEM107, H4C8, TTC3, PPP4R3B, CPSF1, GCDH, KPNA2, TUBGCP5, NRAS, SPATA2, SRPK2, APC, SIRT7, DCAF15, CREB3L2, STAT2, PPP1R15A, PRUNE1, VRK3, PPWD1, TMEM183A, CSRNP1, SEPTIN11, RPS5, FARSA, HSD3B7, FBXO32, SLC43A3, ILF2, RINT1, DYNC2I1, GORASP2, ATG4B, PACC1, ACAP2, AMDHD2, PPP6C, CDCA3, PRKRA, MARCHF7, OTUD7B, HCFC1, MED19, SSRP1, TMEM87B, HPS5, HIPK3, IFNAR1, ATR, UBAP2L, EIF4A1, PTCD3, ICAM1, NQO2, ORAI3, ATP6V0E1, ABL1, CNPY2, HIPK1, ZNF432, HMGN2, MUS81, KDM3B, IFRD1, SLF1, ADAMTSL4, C2orf42, NCAPG, PMF1, ZMYM4, YPEL1, KLHL18, SOCS2, DVL2, DBP, MAK16, RASSF5, TMEM60, SETD4, TRIAP1, BCR, OXNAD1, GPC5, WDR7, OSBPL2, UCP2, ACTR8, ERP29, UBAP2, ZNF385A, PGAP2, GPR3, RPIA, CCDC32, MBTPS2, SLC3A2, ARFGAP3, KLHL32, FBXL18, DNAJC27, WDR27, SLC48A1, PEX16, UBE2L3, ECH1, NCLN, PSMD11, NR1D2, RSRC1, HMOX1, SLC12A4, SF3A3, PLEC, ZNF101, PGBD2, LZTR1, CERCAM, BANP, NDUFA7, SERTAD1, FAM3C, ECHS1, EIF4B, EXOC4, CRKL, STX10, FXR2, EPM2AIP1, PBLD, NAT10, RND1, DCLRE1C, VEZT, CCDC142, RPL10, GTPBP3, KCTD13, ANP32E, MYD88, TUFM, MOV10, SCYL3, IREB2, ZBTB4, PNPT1, UBXN6, UBE2B, VAPA, ORMDL3, RHOC, TAF4B, SS18L2, SLC13A3, PLEKHH3, MRPS23, B3GALT4, DDX20, CACYBP, TMEM97, TRMT112, RBM42, SLC2A1, RBM34, AP2S1, KLHDC10, ABCA3, MYNN, SERPINB9, RHOT2, HOXB2, YWHAG, PPIL1, MYO19, PNKD, BRIX1, HSPA9, DNMT3A, KRT13, SDF2L1, DDX23, LIAS, RNPS1, TRIM52, PTRH1, NFX1, FBXW2, BOD1, HSP90AB1, PNPLA6, TRIM33, FLAD1, AKAP1, ORMDL2, UBE2D3, ABCB8, PARN, PREB, TOMM5, RSRP1, PPA1, ZFYVE21, SMG5, PRR11, ANLN, GTPBP2, DUS1L, CAMSAP1, RNF5, NAPEPLD, FICD, HAGH, WASHC4, APBA3, SMARCA5, CCDC90B, ETF1, TOR1A, TSEN2, LYPLA2, SMAD6, ATXN2L, SQSTM1, ATP5F1B, SNRPA, TMEM268, NPDC1, TCF19, TMEM263, AGTRAP, TRMO, EIF4G2, PPOX, KLF10, CAMLG, LSM3, ETV4, IER2, YIPF3, EIF1, XPC, HECTD3, MED16, CISD1, IRF9, TIPARP, EEF1AKMT2, RBM7, RPL18, TRIM62, SLC25A11, NACA, PRELID1, KLHL20, LRRC47, CHMP7, KAT2B, HMBOX1, FASTK, WDR43, RALBP1, DUSP10, PCF11, ABCF2, WDR62, NKTR, SERP1, TMEM53, FTL, COX11, SSR3, CBLL1, GET3, CHD2, NPL, MAD2L1BP, TOR1B, RUSC1, SLC7A11, MPZL1, STK17A, ABCB10, TPR, HNRNPUL2, PDAP1, CIAPIN1, CUL9, NFS1, EIF4G1, CENPK, RNF10, LACTB, DDIT4, ASXL1, LRRC41, RAB40C, KICS2, PHTF2, EID2B, HMBS, EARS2, PDZD7, BBLN, CDC42EP2, PIGW, ARID1A, RER1, ACSF3, RRP8, E2F2, LRCH4, DBNDD1, GNPAT, MAP3K4, MACO1, PDIA4, ZNF669, DNAJC16, SNRNP48, FAM168B, KRAS, WBP2, AURKA, ATP6V1G1, SUDS3, SP2, PDPK1, WASF2, DPAGT1, DSTYK, SLC12A9, POLR3E, PHF12, HNRNPA2B1, TXNL4B, PRMT3, B4GALT1, AIMP2, IMMT, THAP5, LMNA, GEMIN7, KIF14, ACAA1, SART3, TRIM59, SNX5, MED23, SLC25A32, GABPB1, COG1, HELQ, ZC3H18, PPARD, OAZ1, TLCD1, EIF2S2, FOXA3, PDE4A, KCNH4, PPP1R10, FBXO5, EIF5, SON, DEDD2, HNRNPC, AATF, NCBP1, PRPF40A, TRAFD1, SUPV3L1, PARD6B, NUP98, MFN2, SNRNP200, TIA1, TMEM115, USP36, NUDT17, OSBP, VPS26A, ACTR3B, PNRC2, RPL7L1, TYW2, CLCN3, AARS1, SLC26A2, PMM2, KCNH2, CRBN, ATP6V1C1, RPUSD4, TPM1, ABHD5, TRNT1, DUSP5, ARFGEF2, MED28, YARS1, COMT, SLC29A2, NAMPT, PGD, BCL7C, WHAMM, NUP35, ALG12, DNALI1, SCFD2, ZNF638, CITED2, FAM133B, ZNF143, UCKL1, NSMCE2, ASF1B, RPS11, CXCL2, CARNMT1, ZCCHC7, DEF6, CIZ1, NR2F2, DDIT3, EHD2, SPTLC2, TFRC, KIF9, TOR1AIP1, EIF1AD, TMEM101, CHCHD5, DR1, THNSL1, LUC7L3, LRSAM1, LRRC59, CENPQ, IMP4, GGA2, RXRB, PTPN11, UGP2, MYC, RAB30, PER3, WARS1, VASP, DHX16, UBN2, METTL1, STOML2, HDGF, AKT1S1, OSTF1, MRPL47, LENG8, NDUFAF8, DHDDS, LRIG2, SYPL1, GPBP1L1, MRPS7, HOXB5, NALF1, ZKSCAN4, POLDIP2, ATP6V0E2, JMJD8, NUP107, GATAD2A, UBE2D4, TPP1, NSD2, UBXN1, ZBTB3, MMUT, EXOSC2, KBTBD4, LY6E, ANAPC5, TMEM167B, ECE2, ANKMY2, ZDHHC8, PSMD9, RWDD1, FIZ1, CPSF7, YRDC, MRPL35, ISOC2, COTL1, UNK, TSPAN31, SIN3A, CD2BP2, NSUN4, RPL37, CCNI, KHSRP, P4HA1, TBC1D2, RPS20, ANP32A, SAE1, SASS6, LAGE3, TNIK, RNF32, ABT1, C6orf89, ARID4A, DCAF17, HGS, FSCN1, PPAT, CEP57, TDG, NRF1, ATP5F1C, ZNF644, MAN2B2, E2F6, TRIP13, AP2A1, TMED4, SUPT4H1, CARD8, COMMD7, AP2B1, GPBP1, PSMB5, ZNF33B, UBR3, CBFA2T3, C6orf120, SPG21, CAP1, DNAJC7, SAFB, PEF1, PDCD6IP, PRKCSH, SSU72, ZCCHC8, POLE3, RPP25, PANK3, GRN, ABCF1, CASKIN2, SDHAF2, IPO4, GSPT1, HNRNPAB, RBMX, PMVK, SFPQ, FOXO3, TSLIG1, SGO1, SP3, WASHC5, ARID3A, LPIN1, MARCHF9, WDR45, ILF3, RHOF, FBH1, DDA1, MGA, LMBR1, RANBP3, SLC16A3, CFAP418, ACTR1A, HSD17B11, NFIA, WTAP, ATP13A1, ARID5A, PRMT2, CYBC1, SLC25A1, MBTPS1, PPP3CC, SLC60A2, DGCR6L, B4GALT3, SUMF1, CHAF1A, ABCA7, SLC12A5, GLB1, CBX3, RPL22, TMEM208, B3GALT6, ZNF3, STAT3, SET, SEZ6L2, TRAPPC3, MAPK8IP3, RAD50, DNM1, ZNF764, RTN4, PDE6D, RAD23B, MATR3, IRF2BP2, RBM4, ZNF687, ZFP36, TRAPPC4, TRIM25, ELAVL3, GAA, CELSR3, GSDMD, GALE, FMNL3, FBXO31, CASP9, ALG8, CALU, CCT8, MAPKAP1, DNAJC8, BSDC1, GSTCD, PTBP1, SEMA6B, TRAPPC10, SH3BP5L, HBP1, BCL7B, CHCHD4, PAFAH2, TNPO2, YPEL4, KAT5, C1orf50, MGRN1, UBIAD1, CNOT8, PKNOX1, SEH1L, TMEM250, SART1, GART, EZH2, HOXC13, USP48, MEPCE, FLVCR1, MAN2A2, NPLOC4, FAM174C, UBFD1, ZC3HAV1, CAMTA2, PLD6, HK1, SRRM1, PCNT, RASGRP2, ERAP1, FIBCD1, TP53BP2, PSMB2, WNT1, TAF8, C1orf35, KHDC4, B3GALNT2, DVL1, RETREG2, VIM, NDUFA5, RPS6KA5, MYADM, GATAD1, NMI, NR1H2, PANX3, ABCA2, ICMT, KLHL12, RIF1, CKS1B, CEP170, SF3A2, C2CD3, ZBED8L, PYCR1, TLE3, YES1, RMND1, DCAF7, PPP3CB, NADK, GRSF1, AKR1A1, RAB6A, CDK7, AGBL3, E2F3, CCNL2, NEU1, FEM1A, STXBP3, RHOBTB3, FDFT1, MYL12B, POLR3G, LAPTM5, ARL3, EIF2A, HNRNPF, SMARCC1, TRADD, KLF11, DPM3, BTG2, INO80C, PPIB, HSDL1, STK4, RALGAPB, ACLY, RPS29, RIMOC1, CREB3L4, UBE2G2, PPP2R5A, CUEDC2, FGFR1OP2, AHCYL1, C22orf39, PREPL, PNPLA8, STXBP4, POLR2A, DCAF6, H2AC6, CDCA8, HIBADH, HBS1L, WWP2, ZNF398, CNST, RIDA, ACTB, FUS, TRIM41, CAPN2, TRAF4, KIAA1143, PCBP1, EGR1, FAM76A, ZFC3H1, YTHDF2, ZNF473, FBXO22, RPL31, JMJD6, PHF19, MRPS18B, IFRD2, DNAJB4, MVD, CABLES2, PSMD5, MED15, ZSWIM6, MEAF6, SIRAL1, ZNF689, COX5A, UBP1, AGPAT1, G3BP1, CATSPERG, GGA3, THAP8, TSEN54, MRPL15, HSF2BP, PRDM15, CTU2, COPS4, ENSA, KLHL21, FLT3LG, DCTN6, GALK2, SPRYD3, MANEAL, SLC66A1, KMT5C, SH2B1, RNF167, SCLT1, SYF2, PCIF1, SIRT6, MAP3K6, MRPL28, DNAJA3, AIDA, UBE2J2, MCL1, PNPO, HIGD2A, SLC35F5, IL40, TBCCD1, DOK1, HLA-E, ZNF696, TRAM2, BLOC1S1, CCDC86, MAN1B1, TMEM43, RNF6, MAF1, CXXC1, GNB4, C9orf78, SPN, HMG20B, MICOS13, PHF13, XPO7, CDCA7, GCHFR, CANX, TEDC1, NFYC, HNRNPUL1, CTCFL, DPP9, COQ4, RNF166, NFIL3, DHRS13, NEK8, CDC16, DGCR8, CASP2, DUSP1, GOLGA2, EIF4A3, CDKN1C, POLD4, ZCCHC4, RCC1, NACC1, CRADD, DIDO1, GABPA, ATPSCKMT, DYRK3, DGAT1, XRCC2, SLC35H1, ZZZ3, CNPY3, TBC1D5, ODR4, FNTA, EHBP1, CIB2, ANK1, TRIP6, ATF7, SP100, KRTCAP2, LRRC8A, ENTR1, POGLUT3, DDX21, VCPIP1, SURF6, MBD6, SF3B5, JUN, TMEM165, BEST1, NOL8, CLASP1, MTMR12, TRIB1, SPTBN4, ZFPL1, COQ9, CD55, SLC4A1, ATP6V0D1, TTC13, DNAJC9, CYB561D1, GATAD2B, YDJC, SLC22A15, TDRD7, C15orf40, ADAR, ENOPH1, EML2, EPB41, WBP4, PIK3R3, C21orf58, PLOD1, PLK3, CIAO2A, ARF3, CCDC137, AGBL5, ADPRS, POP4, STK40, ZNF526, NCOA4, IGF2BP1, TPCN1, RACGAP1, SRM, EMG1, U2AF1, AGFG2, ZBTB7A, CEP350, RBM43, BHLHE40, ATP6V1F, RABGGTB, SCAMP3, PPP1R12B, TARBP2, SBNO2, AP2M1, SRF, CUL2, TRAPPC2, SERBP1, GMEB2, RCCD1, MYL12A, FBXO45, C4orf46, STX16, DHX58, HMGA1, OS9, SESN2, CLTCL1, POU2F3, EIF1B, LEPROT, MYLIP, PDCD2, H3-3B, CCND3, SIRT2, SACK1D, TMEM179B, RAD51C, TFB2M, LACTB2, DDX5, ELOC, MAP1LC3B, ARHGEF2, OSGEP, RPL7A, DCAF11, NARS1, EFHC1, TDRKH, APPL2, HEXIM1, EIF4E2, MRTO4, PLEKHJ1, UBAC1, CCDC47, ECSIT, KDM4B, KPNB1, TNFRSF1B, CWC25, CLN3, DGCR2, SERF2, ZNF614, PMPCB, NFYA, POP7, U2AF2, CCDC136, RRM2, SHKBP1, ESS2, ZFTRAF1, SLC6A9, KCTD5, WDR37, TMEM50B, CNOT1, ZNF207, ARL8B, EPHA10, C12orf57, RAB5IF, ACP2, IPO7, FNIP1, FBXO28, CHMP1A, RAF1, PDLIM7, DUS3L, ZFR, MRPL36, GATA2, CCDC116, ZNF436, CDC42, SMARCD1, TMEM140, COPS2, UTP11, HSPA1L, BRMS1, ZMIZ1, GDI2, PKN2, LMAN2, UFC1, SOCS5, INTS9, ACAP3, SNRPA1, RAB11B, TIMM13, RBM39, MDM4, ARL2, ADGRL1, HNRNPH3, WDR1, POLR3D, AKAP8, CCDC85B, HIPK2, ENO1, METAP1, PUS7, JUNB, STRADA, SF1, HACD2, MRPS18C, PTP4A2, DDX42, SMU1, HSPA5, PPP1R11, MRPL40, GOT1, KIF2A, RBBP4, AMD1, PIP4P1, B3GAT3, STIP1, SLC33A1, ZNF839, VAMP4, DCAF10, TBCB, ZNF79, RABIF, MRPL32, VPS26C, STK11, AQR, APEX1, KIN, EEF1A1, EXD1, SCAMP4, PHF14, DCAF16, SORT1, GSTA4, MTMR4, POLDIP3, CIRBP, DHX35, UGGT1, RBSN, SETD6, NMT1, NUP188, DNAJB9, VMA12, SSR1, ACAD9, CARS1, DENND4A, DOT1L, TNRC18, PIGC, TSFM, GRPEL2, GOLGA1, MED8, SLC25A13, FOSB, MTERF4, UBE2H, KHDRBS1, FAM78A, STAG1, SPOP, SPRYD4, GOLT1B, LYL1, HYCC1, MAPK1, MAP2K1, TOR2A, GUCA1B, PLXDC1, RPL7, MTOR, H2BC12, C5orf34, TUBB1, RAN, LTV1, ATL3, SLC30A6, ADPGK, ZNF74, RPL32, RFC1, GATC, ZBED11, NFATC2IP, IFI6, EXOSC3, RSAD1, GOLPH3L, TMX2, ZNF346, ATP5PB, VMA22, DEDD, LRRC27, NUDCD1, ATF2, ZYX, MRPL16, SPATA46, VPS25, PDCD6, C1orf116, SLC39A13, MYH9, ADAMTSL5, CSTF3, KIF2C, CLTB, TRIM37, MKNK2, KLF1, ANGEL2
Column: pcbi.1004132.s007.txt--target

Paper: PMC4401777
